Paper: PMC7522539
Gene lists read by software from the paper's tables and supplementary files (Rummagene). Names were converted to human gene symbols, whatever the organism studied; row order is not kept.

Column: mmc2.xlsx-Sheet2-Unnamed_1
Caption: Supplementary data 2
Genes (245): DNM1, MAPK8, PLA2G4B, CASP4, NDUFS3, GSK3B, HSPA9, SOD1, MAPK14, HSPA5, NFKB1, ERBB4, LETM2, DNAJA3, UFD1, ABCA13, BNIP3L, YWHAG, HSPA8, VRK2, SLC25A1, TLR4, HMOX1, GLS, ATP5F1A, VPS13A, IMMP2L, AKAP10, DAOA, G6PD, MYH9, OGG1, RPN2, MCAT, PPP3CC, NAV2, NOS1AP, PRDX2, SNAP29, OPA1, TUSC3, UBE2N, CAMK2A, RASD2, SOD2, FADS2, LYRM4, AFG1L, FASTKD5, SLC25A12, TRIM42, MTOR, NDUFV1, NOD2, MAIP1, PADI2, TRAK1, FAAH, ATP6V1A, POMC, SLC25A27, ETNPPL, TMX2, ATXN2, GNPAT, PSEN2, IL6, AKT1, ACTB, CYP2D7, NDUFS6, VPS35, SLC25A14, TSPO, FHIT, ATP5PD, GAP43, HSP90B1, HPGDS, NR3C1, SOX10, IL3, ME2, FOXO3, ADH5, UQCRC1, SIRT5, GLUL, STXBP1, ASAH1, SPR, GSK3A, UCP2, CDC25C, NDUFB5, SLIT3, MAOA, MARK2, BSG, MAPK3, IMPA2, ACADS, IMPA1, PRODH, TMTC1, BCL2, TNF, PPARG, CFL1, PFKL, REN, SPG7, PNPO, PRKN, TP53, SLC25A26, AFG2A, SPHKAP, RIMS3, ETF1, PRDX6, GNB1, CNR1, ACO2, PRSS35, JARID2, NDUFV2, OTX2, MAPK1, CASP8, RPL13, HAGH, PPARGC1A, SHMT1, NDUFV3, NAPG, ATP5MK, MAOB, BIK, MTRFR, HSP90AA1, TUBB, GAPDH, ADCK1, HK1, ABCG1, ACSL4, HFE, VEGFA, GSTZ1, BLOC1S1, RACK1, EHHADH, JUN, MAPT, TRIM31, IFT74, NOS3, NRGN, SDHA, NTSR1, BID, DAO, COMT, AKR1C4, ADSS2, MOBP, YWHAZ, PHB1, VAMP1, HIP1R, DISC1, YWHAH, POLG, VAPB, PTGS1, ACSM1, VIM, MTHFD1, MPC2, PCK1, CYP2D6, FADS1, HSD17B10, NDUFS7, SLC25A4, SIRT2, CYP2E1, CSE1L, NOS1, ALOX12, CLU, PRKCA, DBI, IGF1, TGM2, TPI1, HSPA1A, MSRA, MTERF4, FYN, CASP3, PRORP, PTPN1, IDE, PTGS2, KYAT3, LEP, INS, TKT, HSPA4, PCMT1, HK2, BDNF, CRY1, MDH1, SIRT1, LARS2, APP, PIK3CA, PPP3R1, PRODH2, AMACR, HSPD1, NDUFS1, HNRNPK, HDAC2, PPP3CA, DEPTOR, CALR, TRPC4AP, GLYAT, PGK1, TNFRSF1A, PLA2G6, AMBRA1, BECN1, ATCAY, COA8, RPS10, PANK2, HINT1, LRRK2, DNMT1, APEX2

Column: mmc6.xlsx-Drug-gene_interactions-Unnamed_2
Caption: Supplementary data 6
Genes (23): CPS1, LEP, HSPA1A, AKT1, COMT, TNF, FASN, HDAC2, OTC, BDNF, ALDH5A1, DAOA, BCL2, GSK3A, ACADSB, FAAH, GSK3B, PPARG, CYP1A1, POLG, IMPA1, CYP2D6, ABAT

Column: mmc4.xlsx-Sheet1-Unnamed_2
Caption: Supplementary data 4
Genes (137): GNB1, APP, YWHAH, PRDX2, IGF1, VIM, MAPT, CSE1L, MAPK3, BCL2, CDC25C, MAPK8, NDUFS3, HSP90AA1, GSK3A, SLC25A1, RPL13, NDUFB5, CASP3, MYH9, HSP90B1, AKT1, HSPA9, PRORP, ACSL4, CASP8, NDUFV1, POMC, GSTZ1, TUBB, CALR, SDHA, OPA1, NDUFS1, NDUFV3, HNRNPK, FOXO3, TPI1, SIRT2, JUN, PRDX6, MAPK1, NDUFS6, BSG, COMT, SPR, HSPA5, OGG1, BLOC1S1, LRRK2, GAPDH, MDH1, MPC2, PCMT1, CASP4, TNFRSF1A, YWHAG, HAGH, UQCRC1, HSPA1A, NR3C1, NDUFS7, HSPA8, IMPA2, DBI, CFL1, PTGS1, IMPA1, HINT1, SLC25A12, UBE2N, PFKL, PPARG, AFG2A, NFKB1, ADSS2, ME2, BID, RPN2, PRODH, VPS35, ATP6V1A, SOD1, YWHAZ, G6PD, FADS1, MTOR, PLA2G4B, NDUFV2, DAO, CLU, PCK1, SOD2, TNF, PGK1, GLS, MTHFD1, GNPAT, UCP2, INS, FYN, NOS3, IDE, PPP3CC, CYP2E1, PTPN1, NOS1AP, HIP1R, SLC25A4, PRKCA, DNAJA3, BECN1, PPP3R1, HK1, VEGFA, PIK3CA, STXBP1, SNAP29, HSPD1, BNIP3L, HDAC2, TLR4, PHB1, SIRT1, HSPA4, ACTB, DNMT1, AKAP10, TKT, GLUL, TGM2, NOS1, GSK3B, VAPB, TP53, MAOA, SHMT1

Column: mmc4.xlsx-Sheet1-Unnamed_3
Caption: Supplementary data 4
Genes (156): SIRT1, ACTB, HSP90AA1, NDUFV2, TKT, HAGH, HSD17B10, VPS35, JARID2, ACO2, MAPT, MTRFR, LARS2, CALR, VAPB, PPP3CA, GSK3A, IDE, PPP3CC, APP, APEX2, PFKL, CRY1, BLOC1S1, LETM2, NFKB1, PANK2, PGK1, NDUFS3, JUN, ME2, MTERF4, RPL13, PPARG, BCL2, MAPK14, STXBP1, YWHAG, PPARGC1A, AKT1, VIM, TGM2, PCMT1, MARK2, COMT, GAPDH, PSEN2, LRRK2, SPG7, POLG, ATCAY, MDH1, ADH5, BDNF, IMPA1, PHB1, UBE2N, MAOB, MAPK8, NDUFS6, MTHFD1, BID, GSK3B, MYH9, GNB1, HSPA4, HSP90B1, SOD2, PRDX2, DISC1, MAPK1, NDUFV1, MAPK3, CSE1L, SDHA, TUBB, NDUFV3, NOD2, MCAT, ATXN2, CASP8, TRPC4AP, BSG, NDUFS1, NDUFS7, DAOA, SOX10, UQCRC1, SOD1, VAMP1, PPP3R1, HNRNPK, SLC25A1, PIK3CA, CASP3, PTGS2, SPR, HSPA5, FYN, NOS1, RPN2, YWHAZ, HSPD1, MTOR, SIRT2, DNAJA3, TNF, GLS, CAMK2A, DEPTOR, BECN1, VPS13A, SHMT1, HDAC2, ERBB4, TRAK1, HINT1, NOS3, PRKCA, TUSC3, PRDX6, RPS10, MOBP, SIRT5, ETNPPL, CDC25C, PNPO, DNMT1, EHHADH, HSPA1A, HSPA8, BIK, VEGFA, AMBRA1, ABCA13, HK2, ADSS2, PCK1, LYRM4, ABCG1, TPI1, OTX2, CLU, ATP6V1A, HSPA9, TMX2, CFL1, VRK2, YWHAH, CASP4, DBI, G6PD, TNFRSF1A, HK1, TP53, RASD2

Column: mmc1.xlsx-Sheet1-Unnamed_1
Caption: Supplementary data 1
Genes (2229): PI4K2A, WSCD1, CEP89, YWHAG, NDUFAF4, ACTN1, SPHK1, RPN1, ACSM6, PRPSAP1, CYB5R2, PDP2, GPX4, TIMM23B, CIAPIN1, NT5M, CHPT1, PREPL, NIT2, ISCA2, ACSS1, PDSS2, IFI6, ZBTB6, RPLP2, CENPV, SLC25A38, COQ7, QSOX2, HSPA1A, LIPI, MACC1, FEN1, ATP5PB, MYL6, NME6, ACO2, PCF11, PPIF, NAGS, BLTP3B, NDUFA6, PRDM10, ATP10D, TRIAP1, NDUFB6, GABPB1, TFAM, RPL34, ASB9, NDUFS2, CASP9, RAB5IF, MCRIP2, ABCD2, GLOD5, MTIF2, COQ3, GUK1, P2RY1, SECISBP2, NPEPPS, METAP1D, TMTC1, MRPL24, MCUB, PRELID1, TXNDC12, DPYSL4, FTH1, RAB3D, PIK3CA, MRPL41, ANKZF1, ATPSCKMT, MIMS2, COXFA4L3, POMC, MCUR1, PRKN, NGRN, ETFRF1, DNM1, MRPL34, PPP1R12B, TRAF3, ABCF2, RBFA, PXMP4, CLIC1, HINT3, OAS1, DCAKD, PDHA2, PTEN, GLUD2, TBC1D9, SPSB3, CCDC51, FKBP11, BRI3BP, GRSF1, TTC19, CLPP, PEMT, POLRMT, RNF144B, MRPL17, BAIAP3, FAAH, CYP1B1, DAOA, CASP3, MRPS27, ENDOG, GPN1, CASP4, RARS1, RPL5, NDUFC2, YME1L1, CKMT2, MCCD1, OXLD1, CUEDC1, APOOL, ATP5PO, WDR26, SCO1, SDHAF4, CUL2, FBXL12, SMPD2, LPIN1, DCAF8, CABS1, PCK2, ACSF3, ISOC2, TRAF6, DDIT4, MARK2, SUGCT, DNAAF9, NMT1, LIAS, E2F1, MT-ATP6, CYBC1, ACADS, MTRFR, MPST, HK2, UQCRB, FGR, POLR1G, KIF1B, TMEM8B, HSP90B1, MXD1, KYAT1, UQCC4, CFL1, NMNAT3, IMMT, GTPBP6, SLC25A22, ATP5MGL, THEM4, DMGDH, MRRF, DYNLL1, MTFR2, NDUFB11, TIMM13, SNN, AK3, SDHD, LDHD, MICU2, COX15, MRPL32, KLHDC9, SPRYD4, CAVIN1, VAV1, SLC25A19, ETHE1, UNG, PCBD2, TUSC3, CLN5, MT-ATP8, SLC22A4, TFRC, COX14, IDNK, LYPLAL1, RFK, LYSMD2, YKT6, PLA2G4A, PTGS1, AGPAT5, PEX11B, DNM2, PRR5L, SARDH, HAUS3, C15orf40, SPCS2, CLU, HSD17B8, AP2M1, SNCA, IQCN, SAR1B, KRT19, ACOT1, ABHD6, MRPL40, NME4, MLEC, FASTKD3, MECP2, MT-ND1, AASDHPPT, SHMT1, ACSS2, TMEM126B, PLA2G4B, MRPS23, POLG, COX5A, CNP, SLC35B3, STK11, RPL6, ETFB, CTU1, OSBPL1A, FSIP2, SLC8A3, SLC25A52, CYP11B1, THRSP, SLIT3, MTOR, RAF1, MRPL38, DUSP14, CRYAB, NDUFA13, MTHFD2L, NUCB2, OSGEPL1, XPC, AASS, ATG13, PSAP, ABHD16A, RSAD2, ATG12, PPP2CA, RPL31, ECI2, SIRT2, SYNJ2BP, FGF13, LOC102724023, ADAM28, PNPLA7, ADSS1, RPL18A, TNRC18, NOCT, MGME1, MTHFD2, VAT1, NKTR, PRSS35, MGST1, TRAK1, RAB29, TIMM9, AKAP10, BCL2L2, TXNRD3, FLOT2, FAM110B, HSPA4, RPS17, DELE1, SETD9, COXFA4L2, MRPL43, AK4, SRC, ACSL6, STOML2, PAPSS2, PDHA1, FKBP10, FADS2, TRPC4AP, TYMP, COX4I2, HSDL2, GDF15, KRT5, CYB5R3, MRPL1, TSFM, MOBP, ACAD8, ATP5IF1, LAP3, FKBP8, PRODH, DOK4, OXCT2, SIRT3, PCLAF, HK1, RXRA, PNPLA8, KLK6, TRIB3, TMEM256, MRPS14, STOML1, RUNDC3B, SLC2A4, OGDHL, MXI1, QTRT1, TANGO2, NLRX1, LYN, GZMB, SSR4, CPT1C, DNM1L, FBXW7, MICU1, SDHAF2, MPG, TMEM14B, PFKL, SUCLA2, XIAP, IDH1, TPPP, ARMCX6, MMUT, SLC25A39, QRSL1, THOP1, SNAP29, FASTKD4, MGARP, C10orf67, SLC25A37, ME3, FDPS, JARID2, LETM1, MTFR1L, COX5B, MRM3, DHRS7, MRM1, RAB1B, LIPT2, PGAP4, PYROXD2, PAK5, HSCB, TRMT2B, FDX1, GAP43, SSBP1, CARD19, UQCRHL, PFKFB4, SLC25A27, HSPA9, NOC3L, MYCBP, OTULIN, GCKR, DECR1, CIDEA, TRNT1, RPS15A, TERT, MRPS18B, TXN2, NSUN4, TOMM6, DNM3, RPS10, MRPL13, TANC2, UQCR10, FATE1, SLIRP, COX4I1, MTO1, SLC25A47, GDAP1L1, CTDSP2, MT-ND5, FUNDC1, TIMM10, GATC, BBS2, USP9Y, TMED9, SDHA, ECHDC3, MIMS1, LDHAL6B, DDOST, CMC2, UQCC3, HRAS, ACTB, APAF1, PCCA, COX7C, BLTP2, TRMT11, TRUB2, MRPL11, MT-ND2, MTCH2, MB, COASY, RHBDD1, NDUFS1, NDUFB8, CSE1L, MRPL4, HIGD1A, HS1BP3, MRPS18A, ALOX12, NLRP3, SLC25A21, TIMCC, CASP2, SCCPDH, RIMS3, C15orf61, MTARC2, ATP5MK, RECQL4, UQCRH, PPARA, PSEN2, SLC25A26, PNPLA2, PTPMT1, ABCA9, ATAD3B, TIMMDC1, EXD2, NCOA4, NOS3, SLC2A1, PABPC5, PERP, PPM1H, SAR1A, MYO19, KANK2, PPARGC1B, VARS2, CRACDL, BZW1, GCK, NTHL1, PARK7, L2HGDH, MAP1LC3C, TOMM20, TEX47, CCDC90B, CDS2, HYOU1, RPUSD2, FOXK2, SRI, AGMAT, VDAC1, HDDC2, GLS2, HCCS, TAT, NDUFAF5, USP30, NRP1, POU5F1, MICOS10, PMPCB, ACOT13, EMC8, HDAC2, DHX32, BAD, DCXR, UBE3B, NUDT19, ACAA1, TIMM8A, PGD, MTRF1L, VAMP8, CNR1, TUBA1A, VAPB, CEBPZOS, GUF1, RAB21, CASP8AP2, PDIA3, NDUFA1, ELK3, TIMM8B, QDPR, TK2, MRPL33, SCP2, TOMM40, TMX1, TP53BP2, CCNB1, POLDIP2, PCK1, NUDT2, PLD6, MYH7B, TARS1, SPR, ETFBKMT, NNT, NUDT9, BAG2, PC, FIBP, ABCD1, TRUB1, DLAT, SYNE2, TNF, PAIP2B, LYRM7, WDTC1, HADHB, SLC25A3, KCNJ1, DHRS2, EEF1G, MTERF3, COQ10B, SLC16A1, FAM124B, BDNF, TXN, ANKRD37, FDX2, CYP11B2, NDUFC2-KCTD14, SLC25A1, MT-CO2, AADAT, MRPS33, SPATA18, NME3, NDUFB9, REEP1, APP, GATB, CARS2, RPN2, GJA1, TMEM11, CLPX, NDUFA12, BNIP3L, GUCY2C, SLC25A53, ERN1, FLVCR1, PTS, MRPL22, HCRT, GCLC, ACAA2, EMC2, STARD13, CYC1, SCARB2, GPD2, AMPD2, GSE1, CISD3, PMAIP1, RDH14, HSP90AB1, HSD3B2, BID, VHL, AFG3L2, DGLUCY, IBA57, NDUFAF2, LETMD1, SLC25A31, AMBRA1, NOL3, HSPA8, PINK1, NDUFS7, PADI2, YWHAE, HSPB7, MMP2, TMEM160, BACE1, DNAJC11, NT5DC3, FABP1, OXNAD1, LGALS3, AMMECR1, PAICS, BLOC1S1, DBT, SLC35F6, GLYCTK, NIF3L1, MRPS24, DCTPP1, PRNP, MAPK10, VPS13D, TRMT5, COX6B1, TRMU, INS, RDH11, CCS, MRPS31, MORN1, MTRF1, PITRM1, SDHAF1, CCT7, TH, PRKCE, FBXL4, DNAJA3, IMPA2, SMIM12, ME2, NDUFAF6, ACADVL, HSPD1, BCL2, SFXN3, GANAB, RDH13, EIF4EBP2, DNAJC19, BCLAF3, MPV17, HEATR1, RPL32, PDE12, METTL5, DNMT1, NSUN3, MCCC2, ZDHHC8, SPG7, ACSM5, RAB32, NOA1, TP53, NLRP5, SLC9A6, PDK3, ZMIZ2, CUTA, JUN, MRPL53, NDUFC1, CDIPT, KIAA0930, PPP1R27, IVD, ARG2, RPL10, HARS1, SPART, COQ8B, NAV2, C15orf62, CALR, IDH3B, PPA2, ALDH7A1, EARS2, TMEM205, NARS2, ABAT, DHRS1, PHKA1, AKR1B15, MIGA1, CLTC, NOS1, UQCR11, PPL, ALKBH3, NDUFA8, AKR7A2, COMT, MRPL54, ALDH9A1, ETFA, RPLP0, DTYMK, COX8A, EVI5L, RPS27A, MTG1, ATG7, PKM, MRPL9, PPARGC1A, COA1, SPATA20, MRPL30, YWHAQ, PLPBP, PUM1, HMGCLL1, LRRC10, MRPL2, NDUFS8, SLC25A48, CCN6, APEX2, MSTO1, TFDP2, TOMM40L, SLC25A14, PRDX1, SUCLG2, ALDH1B1, UBC, PGS1, NOXO1, LYPLA1, SLC25A18, ASPG, PYCARD, TCHP, NDUFS5, BBC3, GNPAT, PDP1, KMO, ME1, BCL2L1, ACSBG2, DHFR, MRPL20, SLC11A2, BECN1, MTARC1, PANK2, ENTREP2, CHDH, COX6A1, ADGRL2, GCLM, RPL10A, SACS, NEU4, HIBCH, DNMT3A, DIABLO, MAP2K1, ADSS2, PGK1, NUDT6, RPL36, NCEH1, BMP6, SFXN4, S1PR4, FIS1, MRPL42, NGDN, GSTM4, TOMM20L, KYAT3, ATP5MF, OXSM, FECH, ENO1, PLA2G6, HSPB1, PECR, CYP24A1, RAB26, DHRS4L2, SLC16A11, CPS1, MACROD1, TPP1, MRPS5, ABHD10, AURKAIP1, USP15, ACP6, NDUFA2, PSMA6, EEF1B2, DLD, SNPH, CNTN5, PLSCR3, IRF6, SFXN5, C6orf136, ESYT1, PTCD3, CAPN10, UCP3, HIP1R, DLGAP5, BCKDHB, TGM2, ZNG1B, RIPK3, TOMM34, CLUH, HK3, ACAT1, PTRH1, ACAT2, GPS2, ADCK1, LDHB, MTCP1, NAXD, RALA, MLX, IL24, SDHB, DEPP1, PTPN11, UQCC2, ADIPOQ, ADHFE1, KIF16B, ATP5F1C, DAP3, NUDT1, TAMM41, TFB1M, SLC25A20, CCR7, MYH10, TECR, DDX28, WWOX, BOLA1, SORD, JTB, FAM171B, ASAH1, ZFYVE1, KCNMA1, HMBS, MAIP1, CPT1A, COA8, EIF4EBP1, SLC25A11, CCDC182, VIM, RANBP6, TAL2, ATP5MJ, IL3, CASP14, PDK2, COX6C, TMEM69, PSTK, GMPPB, ECI1, APOO, SDHC, STARD7, ATRNL1, SLC25A30, MAOB, RNF5, NDUFB1, IMMP2L, MRPL45, HTRA2, ANXA6, CHCHD2, AMT, PHB2, ACBD3, EPDR1, PXMP2, OLFM4, CPT2, PDK4, TMED10, POR, DSTN, HSP90AA1, CDK5RAP1, ERBIN, ABCD3, VDAC3, FASTKD5, P4HB, NR3C1, ALDH6A1, CHPF, YARS2, FUNDC2, BRAF, MRPL50, PRELID3A, PPM1K, BPNT1, UQCRC2, TXNDC15, NFU1, UBB, SDS, TLR4, KLC2, TNFRSF1A, KYNU, CDKN2A, PET100, CASP8, SGK1, TMEM263, NME2, TRIM42, NT5C, PPM1M, RAB5A, CPOX, BCKDK, CD4, SLC27A1, ALKBH7, ADCK5, NDUFS6, ALDH2, ERAP2, RPS6KA6, CYP27A1, NDUFV1, FTL, ALB, ECHS1, TEFM, LYRM1, PTCD1, AKR1B10, HYKK, ATCAY, MUTYH, PNKD, ATXN3, DLGAP3, M1AP, MALSU1, PI4KA, ABCC12, CS, KRAS, RPL35A, CLPB, ANGEL2, MTG2, FAM194C, DHCR24, GPER1, SMIM8, SUPV3L1, CHCHD1, WSB1, PLEKHN1, GTPBP10, STAP1, TP53AIP1, CD300C, HLCS, ACOT8, UQCRC1, HINT2, CCM2, TMEM223, MLXIP, MRPS16, LRRC59, DNAJC4, PLD5, SLC35E1, STX17, COA5, SLC25A24, IDH3A, MTHFD1, FAM162A, DENND2D, ADPRS, HOGA1, MAPT, MDH1, SUOX, TUFM, IDO1, MRPL44, SLC8B1, PRDX4, ESR2, RPL18, RPS8, TOMM5, APTX, MRPS11, GSDMC, PI4KB, KRT20, SMURF1, MRPL52, ALAS1, PYURF, MMACHC, PTPN1, CWC15, MICOS13, RAP1B, MARS2, ATP13A1, TRIM14, PNPLA4, ELAC2, ARL8B, PHYHIPL, ANXA10, UCP1, SPARC, SLC44A1, GSTA4, LTAP1, RPL13, MMAB, GAPDHS, BMF, RIDA, MAFF, C19orf12, DNLZ, LYRM9, SLC25A40, PRDX6, HPDL, MRPL28, DIMT1, WDR31, BDH2, PRUNE2, TMEM14C, SLC25A41, SMDT1, MRPL16, MOGS, HARS2, COX7A2L, SIRT5, CNPY2, SIAH1, AIFM1, PCMT1, BCL2L13, IL6, TWNK, DAP, FOXRED1, COX6B2, PIF1, NCBP1, MRPL3, NDUFAF3, IFI27, HKDC1, MT-CO1, FBXO7, CTPS2, TACO1, IER5L, GSTK1, SLC25A28, SDHAF3, PPP2R1A, HEMK1, VAMP1, CISD1, MRPL23, FASTKD1, BAX, NUDT8, PRKCA, ETF1, GSTP1, AGPS, MAPK9, KRT18, RAB5C, NFS1, GRPEL1, SERHL2, THNSL1, AIM2, RPL4, TWF1, NUDT13, NFKB1, MTFR1, CALM3, ALDH18A1, SLC9A1, SYBU, NME1, FGFR1OP2, DMAC2, GART, ACOT9, NTSR1, COX8C, CIDEC, ACSM3, PON2, YWHAH, CREBZF, ARMC10, FXN, CERT1, ACYP2, SPIN1, RMDN1, MTCH1, NCSTN, UFD1, SMCP, ABHD11, HEBP1, PACSIN2, MAPK8IP1, PRIMPOL, DOK7, BBOX1, SLC25A44, ABCB9, SLC27A2, SIRT4, UBL4B, RRM2B, MFHAS1, CYB5B, RAB24, FBXO17, BCL2L11, ARMC1, P2RY12, ULK1, POU5F1B, CDC25C, TBL1X, NAXE, PPOX, PRXL2A, MAPK12, SLC25A6, IMMP1L, BCAT2, CCT6A, USP48, SDR39U1, NDUFV2, COA7, ARL2, NDUFA3, GPD1, DMAC1, ATP5MC1, SLC25A32, CLIC5, HAP1, FAHD2B, MICU3, ALKBH1, TXNRD2, PICK1, GLYAT, XPNPEP3, RPS18, PPP2R2B, COQ5, RAB3A, VARS1, NIPSNAP3B, P4HA1, PTGES, MRPL49, CHCHD7, LRRC28, ABCG2, AGXT, SND1, CYB5R1, SOD2, NDUFAF8, MCU, SIRT1, NOS1AP, GPAT2, RHOA, LONP2, SLC25A35, OAT, DEGS1, MRPS22, MRPS34, GSR, MTERF4, ALG5, ATP5F1E, TRIM31, MYOC, CA5B, ATP5ME, ADGB, MRPS30, EEF2, HADH, MRPS7, RRBP1, DMPK, CAT, RNF185, TMEM141, RUNX1T1, SH3BP5, SELENOO, SUCLG1, BPHL, UBA1, ARAF, OCIAD2, CD38, PUSL1, SLC8A1, SLC9B2, BCS1L, WASF1, TOMM22, CHCHD3, NDUFB4, KGD4, FAHD1, MYOM2, SOX4, MTERF2, FPGS, ATP5PD, GCDH, TRIT1, OGG1, MCEE, ABCE1, GPT2, TTC32, HACL2, NDUFA9, VEGFA, NDUFAF1, NDUFB3, SPIRE1, RPUSD3, METTL15, ADCK2, MTLN, CMC4, DHX30, ACOX1, DLG4, WARS2, MRPL57, SLC25A45, NR4A1, EXOG, C2orf69, MCAT, RAB40AL, RIPK1, OGDH, MRPL10, ACAD11, PKLR, CIMAP2, HMGN5, SESN3, MRPL37, COQ2, MRPL39, GGPS1, SLC25A2, ABCB10, SCIMP, THEM5, MYH9, HEBP2, TBC1D15, TIMM29, BNIP3, COX7A2, PUS1, ISCU, STARD3, ATIC, SRBD1, ARG1, LACTB, GMPR, HSPA1B, MRPS35, IGF1, TICAM1, MRPS18C, MYL10, SPATA19, PRELID3B, VWA8, CIBAR1, AMACR, NME7, ASAH2, MRPL12, DHX36, SIRT6, COA3, FHIT, GDAP1, AKR1B1, NDUFB10, PAM16, KIAA2013, GSK3A, MAOA, CERK, ZNF217, TUBB3, RHOT1, CFAP91, FAM185A, SMIM20, ACSL3, ANK2, PIGBOS1, NDUFB2, AKAP1, PDPR, THAP3, PCCB, ALDH3A2, KIAA1191, RAB5B, AARD, PNPT1, MT-ND3, HINT1, BAG5, PGR, MIEF2, FAM222A, MARCHF5, ANXA5, SHMT2, CDK1, DDX21, GK5, ANTKMT, CHCHD6, SIVA1, COX19, METTL9, PEX19, ADH5, FKBP4, MT-CYB, ACACB, GFER, IKBKE, SLC25A51, TSTD3P, ACSF2, MTFP1, TMEM71, CREB3L4, MTERF1, QTRT2, DCPS, PARG, DHODH, HDHD5, DNAJC15, OTC, FZD9, TIMM17B, METTL8, NDUFB7, NAPG, RTN4IP1, SLC25A34, SAMM50, ADO, RPL7, MRPS12, URI1, REXO2, PACS2, MAPK1, PMPCA, GOT2, LIG1, MAPK14, GSK3B, DDAH2, MRPL48, PYCR2, XRCC3, NIT1, MTFMT, CDK4, TMEM186, STAT3, DEPTOR, HSD3B1, ANXA2, RPS3A, DUSP21, PTPN4, WSCD2, LONP1, ARMCX1, GNB1, OCIAD1, MACROH2A1, MMAA, COX7B2, DNAJC30, MIX23, MAP1LC3B, PSEN1, COQ6, CROT, STXBP1, MDH2, NOL7, G0S2, RAB10, GATD3, LETM2, SCO2, MTX3, RUVBL2, GTPBP8, AP2B1, UQCC5, TRPV1, NOD2, ACADSB, ATPAF1, KARS1, C1QBP, ECHDC1, GADD45GIP1, MRPS21, LMAN1, PUS10, TIMM44, RHEB, ABCB6, CASP7, TMBIM6, ALAS2, CTU2, TRAP1, MAPK11, SLC30A6, TMEM177, NDRG4, BIK, TRIM39, SOD1, UQCRFS1, RAD51C, GMFB, CCDC127, BCL2A1, TRMT10C, SPNS1, RPS3, AGPAT4, RAD51, HSPA5, PDHB, ETFDH, PPTC7, FANCG, ANKRD61, TSTD1, ATP6V1A, GDPD1, C8orf82, MIGA2, USP54, CMPK2, SLC25A10, SEPTIN4, EPRS1, PRDX5, GCAT, LYRM2, ATP5PF, TTC24, SURF1, BCKDHA, ENY2, IRF5, STOM, SLC25A33, DUS2, REM1, IFT74, MRPL36, SLC25A13, ATP5F1B, SLC25A17, DDX3X, DOK6, PPP3CC, ARMS2, MPV17L, SH3GLB1, CNKSR3, SPTLC2, PDK1, FYN, CASQ1, HFE, SLC25A12, ERBB4, TMX2, RARS2, ACACA, NQO1, RASD2, BCL2L10, PRORP, SPATA7, ILF3, MMADHC, PTGES2, ACADL, ACOT11, SPATA2L, SERAC1, DACT2, UCHL5, GIT1, YIF1B, PGRMC2, TMEM70, PRODH2, ASPDH, LAMC1, TOMM7, DISC1, RPL8, COX7A1, ATG4D, AARS1, NF1, MRPL14, UQCRQ, IFIT3, SLC25A5, GK, MX2, CMC1, D2HGDH, DLST, COQ4, NIPSNAP3A, AFG2A, DGUOK, GLOD4, HSD17B10, LRRC24, ECHDC2, ADCY10, STMP1, PLGRKT, NRDC, NIPSNAP1, USP42, SDSL, PGAM5, ACSS3, NDUFAB1, TMBIM4, WDR93, HSPE1, ACAD10, TXNRD1, FLAD1, IDH2, ATPAF2, MRPS9, CHCHD5, GHITM, QARS1, COQ9, VPS13C, IMPA1, LYRM4, MTIF3, HIBADH, SLC44A2, IFI27L1, MRPL51, OXCT1, RAB7A, RPS16, BOLA3, RPL30, PAPSS1, MAVS, AK2, DHRSX, MPC1, BCO2, ABL1, LRPPRC, HOXB9, CYB5A, ACSM4, NUBPL, MSRB2, AQP8, MOAP1, NT5DC2, CRLS1, CEND1, HEATR6, RPP14, BLID, GALK2, WNT7A, TYSND1, NDUFA5, TKT, SNRPE, PRELID2, HMGCS2, MRM2, LSS, IFI27L2, DHTKD1, WDR81, DOCK8, CISD2, MGST3, GRHPR, SMYD5, OXR1, LARS2, CYCS, ICA1L, PTRH2, MT-ND6, CANX, DUSP18, MRPL47, MT3, COA4, ERAL1, SNAP23, PLN, VPS13A, AGXT2, FMC1, FASTK, GRAMD4, TDRD7, UBE2H, TM9SF4, STYXL1, DNAJC28, CCAR2, SFXN1, TFB2M, SPHKAP, TRMT61B, ENOSF1, HELZ2, MYC, AKR1C4, RNASEL, PNPO, CHCHD4, PHB1, NBR1, TIGAR, ICOSLG, NUDT5, COX17, HAX1, AHCYL1, EPHX2, PHYH, FAM107B, AKT1, ATXN2, CRY1, APEX1, ATP23, CRYZ, ATF2, MPC1L, XAF1, PARP9, FDXR, CLIC4, TP63, ABCA8, MRS2, APOE, LEP, GPI, OPA3, GK2, ALDH4A1, BRINP3, GFM2, DDAH1, NDUFB5, TCAIM, TFAP2C, CYP27C1, ATAD1, NDUFS4, MT-ND4L, TXNIP, PPIB, GPX1, TMEM143, NLN, ALDH1L1, MRPS6, IARS2, GLUD1, IDE, MYG1, FADS1, TRAK2, MPV17L2, COXFA4, SHC1, CYP11A1, EEFSEC, MX1, THG1L, ATP2A1, ABCA13, ZZEF1, NDUFA10, ITGA3, MAPK8, IDI1, CCDC191, MRPS15, TDRKH, ECH1, GIMAP8, RMDN3, RAB38, RPL3, RAB11FIP5, COX16, CCDC15, SP140, PDPK1, MSRB3, TMEM126A, TOMM70, MAP2K2, PDE2A, CPNE3, AARS2, RICTOR, MUL1, NENF, AFG1L, AGK, AIFM3, EHHADH, HADHA, RAP1GDS1, PPP1R14A, ROMO1, BCAT1, ACSM1, EFHD1, KIFBP, NOX4, PPP1R15A, PPP1CC, ETNPPL, IREB2, PTCHD4, ACOX3, GLS, TUBB, LRRK1, SLC25A36, ECSIT, CREB1, BDH1, LGALS12, ISCA1, ACSL5, PPWD1, GM2A, CYP1A1, PISD, SRPRB, TRMT1, MRPS25, TSPOAP1, GNG5, ACOT7, MOCS1, SFXN2, CLYBL, PNKP, KLHL29, HTD2, ACOT2, SLC25A4, ATP5MF-PTCD1, PPEF1, MRPS17, COX6A2, MRPL15, PTGR3, MFF, ATP5F1A, OGT, MRPL46, DTNB, RPS9, YJEFN3, COX7B, PPARG, FTMT, MTHFD1L, CPT1B, PET117, COA6, PRDX2, CYP27B1, TFAP4, LRRK2, GAPDH, HSD17B4, SLC25A43, MISO1, TSPO, ARMCX2, MRPL58, OTX2, TCIRG1, SIAH3, CALU, TARS2, DAO, FARS2, SLC25A15, RPS6KB1, GMPR2, GFAP, NF2, MCL1, ARF5, CRAT, METTL17, GSTZ1, SLC37A4, CYP2D6, TMEM65, NDUFS3, CBR3, HRK, PFDN2, DUSP26, OBSCN, GNRH1, BCAP31, TIMM10B, UBIAD1, PDSS1, PPP6C, HMGCL, HMOX1, TAF3, COX18, ASIC2, PPP3CA, GPT, MRPL18, ARGLU1, RCC1L, GLUL, BLTP3A, SQOR, GLRX5, POLG2, PRKACA, GTPBP3, NOL6, DHRS4, DNAJA1, TIMM22, RPS14, DDX1, CYRIB, GSTO1, CAPRIN2, HNRNPK, FASLG, ATP7B, HCLS1, MRPS2, COQ10A, MRPS26, RCN2, SLC25A23, PYCR1, ALDH5A1, TST, SQSTM1, GCSH, FRMD6, ATAD3C, ACSM2A, RNASEH1, CAPN2, TMEM144, GTF3C4, PFDN4, GATM, FOXO1, MFN2, ASS1, RAB11B, TIMM50, MRPL19, YRDC, SAT2, SLC44A5, ALDH1L2, MPC2, MRPS28, RAB35, TUSC2, SLC27A3, SLC30A9, PHYKPL, PJVK, LACTB2, CYP2E1, DCAF5, STING1, VPS35, COX20, YWHAZ, YBEY, DUT, MTX1, MIEF1, VRK2, ATP5MC2, FASTKD2, TPI1, RAI14, DGAT2, HJURP, TRABD, ACSL4, HCFC1, TBC1D9B, HTATIP2, HAO2, ZBED8, ABCG1, DBI, REN, ABCB7, SLC16A7, TOP1MT, DDT, TMTC3, DMAC2L, COX10, DHRS3, NDUFAF7, RUMY1, COMTD1, G6PD, RPIA, ERCC6L2, RGS2, ANXA1, CFAP410, USP34, HIF3A, SLC25A16, ACSL1, ANKRD44, FH, CHCHD10, MCCC1, NGB, RHOT2, FASN, MSRA, RACK1, MTX2, DARS2, RTKN, GOLPH3, RMND1, MAPK3, SLC25A29, DHFR2, MT-ND4, ATAD3A, PLIN4, KEAP1, HACD3, UCP2, NIPSNAP2, C5orf63, CAMK2A, DNA2, FOXO3, VDAC2, PLIN5, UROS, KCNJ11, PARL, CSKMT, NDFIP2, SARM1, TYMS, ATP5MC3, OMA1, MRPL27, AGR2, MFN1, TBC1D32, FAHD2A, HIVEP1, HPGDS, NDUFA11, TMEM242, ACOD1, UBA52, GFM1, BAK1, MRPL35, OXA1L, HAGH, SLC25A46, LAMTOR3, PARS2, COQ8A, ADAP2, NDUFV3, TMEM14A, GARS1, MLYCD, LIG3, TIMM21, TMLHE, PDF, ASPNAT, RPS19, PAGE4, MT-CO3, ACCS, AGTPBP1, NOMO1, ACO1, GLRX2, SLC25A25, PTCD2, AGAP2, PNPLA3, SESN2, TOP3A, ACSM2B, MRPS10, FHL1, BNIP1, STAR, BRD8, GRPEL2, MLH1, ATP5F1D, MTUS1, SOX10, RSAD1, SPHK2, SLC25A42, DNAJC5, NACC2, RPUSD4, MTHFS, PPP3R1, BLOC1S2, CA5A, HSDL1, MIPEP, HDHD3, MRPL55, IRGM, ACADM, BTD, ARMCX3, RPL23, DCK, ACLY, GLDC, PRDX3, CBR4, PPM1J, PARP1, MRPL21, NRGN, FKBP2, ACAD9, SLC6A14, DHRS7B, PDHX, NDUFA7, MECR, DFFB, UQCC1, NSUN2, OPA1, UBE2N, BSG, RIPK2, CYP2U1, TMEM135, AUH, MTPAP, BOK, ABCB8, GPAM, SIRT7, LIPT1, TIMM17A, MTRES1, AIFM2, ATG5, ATP5MG, RPS13, COX11, PSMB3, PIN4, SARS2, NADK2, ATG2B, C14orf119, SACM1L, IDH3G, HSH2D, HIGD2A, PTGS2, CD34, CAPN1, RTL10, ARL2BP, TIMM23

Column: mmc3.xlsx-Human_protein_atlas-Supplemental_Table_S3_BD_SZ_MD-associated_mitochondrial_genes_and_their_cognate_gene_expression_from_Human_Protein_Atlas_Sheet_1_and_Allen_Brain_Atlas_Sheet_2
Caption: Supplementary data 3
Genes (240): TKT, UCP2, NRGN, TUBB, HSPA8, SNAP29, VIM, PCMT1, PRKN, MTOR, PADI2, DNM1, SOD2, INS, AKT1, AFG2A, CDC25C, SHMT1, MSRA, VAPB, PRDX6, NOD2, MAPK1, BID, PLA2G6, LRRK2, HFE, ATCAY, ADSS2, SLC25A26, PANK2, CYP2E1, PHB1, NDUFV1, FAAH, IL3, PPP3CA, NOS3, TLR4, UBE2N, TMTC1, SOX10, CNR1, DAO, ADH5, ATP5MK, PTGS2, CASP3, IMPA1, AKAP10, IL6, MPC2, BLOC1S1, DNMT1, GSK3A, PPP3R1, MTRFR, PRDX2, MTHFD1, CFL1, BNIP3L, NAV2, IMMP2L, GLS, CRY1, BCL2, PPARG, TPI1, IFT74, YWHAG, RPN2, COMT, PTPN1, TNF, FHIT, HSPD1, DEPTOR, RACK1, HSPA4, TUSC3, VRK2, ACO2, SIRT5, CALR, CSE1L, ADCK1, KYAT3, SLC25A12, SIRT1, ETNPPL, BDNF, G6PD, PRSS35, PRODH, MTERF4, ACSL4, IDE, GLUL, POLG, EHHADH, LARS2, LYRM4, DISC1, HIP1R, CAMK2A, SLC25A27, SDHA, RPS10, REN, FADS1, HPGDS, LETM2, JARID2, PPARGC1A, NAPG, PSEN2, ACADS, MAOB, HDAC2, SOD1, POMC, PFKL, GNB1, SLC25A1, MCAT, TRPC4AP, HK2, MYH9, SLC25A14, TP53, GAP43, RASD2, BSG, PPP3CC, HAGH, ABCG1, SPR, ATP5F1A, SPHKAP, VPS13A, HMOX1, PRODH2, AFG1L, OTX2, TRIM31, HSPA5, MOBP, APEX2, GSK3B, PTGS1, ACTB, NDUFB5, AMBRA1, ABCA13, APP, ATXN2, RPL13, NR3C1, COA8, ME2, SPG7, MAPK14, HSPA9, ATP6V1A, VAMP1, CLU, PCK1, HK1, DNAJA3, PRKCA, OGG1, NDUFV3, ATP5PD, MAPK8, TGM2, ETF1, NTSR1, RIMS3, JUN, ACSM1, OPA1, SLC25A4, FADS2, PLA2G4B, PGK1, FOXO3, NDUFS1, HINT1, GNPAT, AMACR, VPS35, GLYAT, TMX2, YWHAZ, ALOX12, TSPO, MAPT, MDH1, NFKB1, IMPA2, TRAK1, UQCRC1, PNPO, NDUFS3, NOS1, MAOA, HSP90AA1, NDUFS6, GAPDH, CYP2D6, ASAH1, BECN1, NDUFS7, AKR1C4, PIK3CA, TNFRSF1A, HSP90B1, UFD1, GSTZ1, YWHAH, ERBB4, MAPK3, CASP8, IGF1, STXBP1, HNRNPK, NOS1AP, MAIP1, DBI, SIRT2, VEGFA, NDUFV2, BIK, SLIT3, HSD17B10, PRORP, MARK2, HSPA1A, FYN, FASTKD5

Column: mmc3.xlsx-Allen_Brain_atlas-Supplemental_Table_S3_BD_SZ_MD-associated_mitochondrial_genes_and_their_cognate_gene_expression_from_Human_Protein_Atlas_Sheet_1_and_Allen_Brain_Atlas_Sheet_2
Caption: Supplementary data 3
Genes (231): SIRT1, NOD2, VEGFA, PRSS35, MOBP, VRK2, GSTZ1, AMBRA1, MAPT, ADCK1, PRDX6, MTOR, TLR4, GLUL, SIRT2, MAPK1, OTX2, FADS1, BIK, DNM1, RPS10, YWHAZ, GNPAT, PLA2G4B, UBE2N, YWHAG, MCAT, HSP90AA1, MAOB, NDUFS3, SLC25A12, IGF1, PTGS1, MAPK8, HINT1, SIRT5, GAP43, LRRK2, MYH9, PPARG, HSPA1A, ADH5, TRIM42, HSPD1, GSK3B, DEPTOR, SDHA, DAO, APP, BECN1, MTHFD1, CFL1, FYN, CASP4, CALR, AFG2A, MTRFR, TPI1, PGK1, JARID2, NDUFS7, PSEN2, FASTKD5, LEP, SHMT1, GLS, HSD17B10, LARS2, CDC25C, JUN, IMPA2, CNR1, POLG, FHIT, NDUFB5, NDUFS6, SOD2, NRGN, REN, PPP3CA, HIP1R, MAOA, TRAK1, DNAJA3, HK2, PHB1, TMX2, IMPA1, TMTC1, ABCA13, DNMT1, ME2, POMC, SLIT3, SPHKAP, IL3, AKT1, GNB1, BNIP3L, HFE, PFKL, PPP3CC, MARK2, TUBB, HK1, AKR1C4, ABCG1, VPS35, NTSR1, MAPK3, BSG, IFT74, EHHADH, TGM2, TKT, ATXN2, CLU, GSK3A, CASP3, TNFRSF1A, PPP3R1, BCL2, ADSS2, PRODH2, TSPO, FADS2, PTPN1, INS, HSPA5, CSE1L, DBI, PNPO, HSPA8, PADI2, TP53, PCK1, OPA1, PANK2, PTGS2, RASD2, PRORP, NDUFV3, PRODH, OGG1, SPG7, LETM2, ACTB, PIK3CA, ATP6V1A, TNF, TUSC3, CYP2D6, TRIM31, SPR, HMOX1, MAPK14, G6PD, CAMK2A, SLC25A4, HPGDS, ATCAY, SOD1, ASAH1, ALOX12, PRDX2, VIM, YWHAH, NOS3, NDUFV1, NAV2, SLC25A27, DAOA, GAPDH, SLC25A26, NFKB1, HSPA9, HNRNPK, RIMS3, MDH1, CRY1, NAPG, STXBP1, APEX2, SNAP29, SLC25A14, ACSM1, AMACR, PRKCA, NR3C1, TRPC4AP, VPS13A, MSRA, ACSL4, UQCRC1, FOXO3, ACADS, ETF1, IL6, PLA2G6, PPARGC1A, RPN2, ACO2, FAAH, UCP2, NOS1, HDAC2, DISC1, AKAP10, IDE, HSP90B1, BLOC1S1, NDUFV2, NOS1AP, VAPB, NDUFS1, VAMP1, GLYAT, CASP8, HSPA4, HAGH, SOX10, COMT, CYP2E1, BDNF, PCMT1, LYRM4, RPL13, ERBB4, BID, IMMP2L, SLC25A1
